Paper: PMC11257529
Source: Rummagene, which extracts columns of genes from supplementary tables. Genes are given as human symbols even where the study used another organism, and not in the table's order.

Column: media-2.pdf-0-AAMDC
Genes (5): ALG2 ANAPC11 ALAS1 ACOT9 ACAD10

Column: media-2.pdf-0-ANKRD10
Genes (9): APTX ATG4B ATG9A ARAP1 AP1B1 APLP2 DMAC2 BAG6 AP2M1

Column: media-2.pdf-0-BANP
Genes (8): CREBBP BCL2L12 CLK2 CD46 METTL26 CARM1 CDC16 CEP164

Column: media-2.pdf-0-CTDP1
Genes (9): DROSHA ERI3 DNM2 FIZ1 DNM1 ENTREP3 FBXW11 EIF4H EXOC7

Column: media-2.pdf-0-GGCT
Genes (8): GOLGA2 IP6K2 LETMD1 GLE1 ISOC2 INF2 IKBKG LRRC23

Column: media-2.pdf-0-MAP3K6
Genes (9): MTMR3 MORF4L2 METTL23 MPV17 MYO1B MAP4K4 NCAPG2 NEIL2 MROH1

Column: media-2.pdf-0-NME2
Genes (7): PCBP2 PAK4 PIGQ PHLDB1 NSMF PEX5 NUP62

Column: media-2.pdf-0-PLEKHH3
Genes (8): POLDIP3 PVR PLEKHM2 PUF60 PLSCR3 PRMT2 PTK2 POLB

Column: media-2.pdf-0-RAPGEF3
Genes (9): STYXL1 RPLP1 SLC25A19 SMUG1 SMPD4 SEC31A STRADA SEC22C SCRIB

Column: media-2.pdf-0-SUGP2
Genes (9): TRIM65 TMEM11 TMEM219 TNC FYRD1 TMEM126B SYNRG SUPT5H TPD52L2

Column: media-2.pdf-0-TRPT1
Genes (9): UAP1 UFD1 UPP1 UBXN11 USP21 UBAP2L ZDHHC16 WNK1 VKORC1

Column: media-6.xlsx--2FC_pval-sig_for_FC_Alt_splic-Gene_ID
Genes (956): CEP63 MAGED1 APP TYSND1 ELF2 LDHA SLC25A44 BNC1 DACT3 RNF34 CD99 PTPA AFDN AXIN1 FPGS SEC14L1 ERMARD MON1A SETD4 SVIL ITM2C ATRN ATP6V0E2 PIGG SAP30L EYA3 DUSP18 MINK1 CFLAR POLR2F MFSD11 RCHY1 PDLIM5 CD44 RPS29 IFI27 RBIS TBC1D20 TRIOBP ASTN2 PHOSPHO1 U2AF1L4 ZDHHC16 MAST4 DCTN3 WDR25 VEGFA ZNF689 PTAFR PYCR1 DGKA ZC3H10 PITPNB ELOVL1 IGSF3 SERPINA1 DCXR SSR3 C2CD3 TUBB4A RPS19BP1 PRSS23 SLC25A14 LMBR1L HLA-DPA1 ATP5MK RFX3 RAB6A GAD1 ITGA10 CD40 SEMA4D VKORC1L1 PPP5C ZNF304 ABHD16A ATP6V1G2 LGMN IZUMO4 ANKRD13D PORCN SLX1A FCGRT ARMC8 USP10 EPN2 ARHGEF1 RANGAP1 ADARB1 FAM110A ACP1 PRDM15 NXT2 DEDD2 MECOM UBE2V1 SIN3B FAM131A HOMER2 MRPS21 ACTR3B CABLES1 PAM PSD3 ST6GALNAC4 RSU1 PRKD2 ARHGEF4 ADGRL1 MTFR1L THRA TXNL4A SLC22A23 NME2 VPS29 SAFB SON CCNB1IP1 RBMS3 ELMOD3 MKNK1 MEST SULT1A1 GNAL SIL1 MPRIP PATZ1 SCMH1 TRIM3 ARFIP2 DHRS4L2 SANBR VPS26A MR1 PMP22 ATP6V1F NSFL1C NDUFA11 TNFSF13 PXN EIF3M ACD ADAMTSL4 LYSMD4 TBC1D22A CRBN RAI14 IQCK HSD3B7 TGIF2 PAK1 ADD3 IL15RA QSOX1 PXK OAS1 ABI1 CDK10 MPG NRP1 C12orf43 ZNF185 SLC41A3 GPSM1 CCNY TM2D2 SEPTIN6 MLF1 TOX2 GART RARG BCL7B MRS2 CIB1 AMZ2 MMAB ZNF419 TMEM214 FAM120C BMP1 RELL1 RNF19B KNSTRN HDAC9 PTCH1 STOML1 PRUNE1 FLT3LG TMEM200A SFSWAP GGT1 OCRL SCAMP5 MROH1 KRT8 MRPS11 BAZ2B KHDC1 RNF185 DGLUCY LTAP1 ZNF3 OPA3 GSTO2 PDXDC1 SLC20A2 MTHFD1L KREMEN1 DCAKD HARS1 FN1 IP6K2 ENO3 NDUFS5 SLC6A8 CALCOCO1 XRCC4 NDRG3 CEP20 COL8A1 SLC39A9 TMEM126A HMGA2 SCLT1 RFC5 NPRL3 HEXIM2 ITGA6 NIT1 FBXO25 KIAA1217 TCF7L2 DENND1A RPN2 CSTF2 HAUS4 OPTN CLIP4 RECQL5 PHYHIP CAST TMEM222 CD163L1 ASMTL NSL1 TREX1 ASPSCR1 GCC2 AMBRA1 ANKS3 TSN MED27 NAV2 URGCP GRB7 MRPL11 PPP1R21 STOML2 JMJD4 COL5A1 ENDOV PTHLH IL7R DDB2 HIC1 POU2F2 IST1 RHBDD2 BDH1 OBSL1 USB1 KMT5B PHF1 ANAPC15 COMMD9 LAMA3 PTPRJ CDADC1 MUTYH FDPS PIGBOS1 RMDN1 MRPS18A ZNHIT3 PDK3 TMEM59 CUX1 CENATAC SERHL2 TMEM8B COL6A3 TAF1 M1AP AP1B1 APH1A TSPAN4 PHF8 OGFOD2 CLK2 SUMF2 CRYAB TMPO ATP5MG TSEN34 CHTOP POLR1B TANGO2 NRP2 ALDH3B1 ASH2L ARSB DDX11 NUDT2 KIFC3 NSMF C19orf12 SMIM29 FRMD5 SH3D19 OGG1 NTAQ1 ISCU ATXN2L PAK4 TLE5 RBSN CHD3 APPL2 CCL28 CD59 NCAPH2 DCAF6 WAC POLR1D AGBL5 RAPGEF3 SORBS1 MRPL52 MICA MTX2 GEMIN8 NUDT16 TKT PRKAR1A GOSR2 KRABD4 NIPAL4 EIF6 PMF1-BGLAP ZNG1A EIF4H AK2 SUPT3H RAB29 ENTPD4 SLC37A4 RABEP1 PRDM2 TBX3 TAPBP TSPO CLASRP NUMB OXSM ELP5 ALAS1 CYBC1 BAIAP2 TFAP2A ZNF706 NPEPL1 SS18L1 MICAL2 SUGCT ARB2A MPND EPS15L1 ECHDC1 PRXL2A PI4KB HTATIP2 GALK2 PPIP5K1 ANKRD16 SEMA4F CASP8 ASL TSC2 POMGNT1 KIAA1191 FBXO4 IL1RAP RUNX1 SEC13 PDCD2 SNX19 TEX30 SIGMAR1 BID TPD52L2 CTSC IL31RA GEMIN2 RBCK1 TRMT1 TMEM175 GMPR2 KIAA0513 ATP5MC1 ETV4 TMEM198 PDIA5 VAV2 LMAN2L TUBB6 ASPH OSBPL1A EEF1E1 DYNLRB1 ATG4D RBM4 LARP4 TMED4 CIZ1 LAMP2 ALDOA CD46 BACC1 NHERF2 MLH1 CREB3L4 TMEM259 VCL ZNF580 SPIN3 ANKHD1 APTX PMF1 ITGB1BP1 LAMTOR2 NCAM1 NCBP2 MYL12A CEP85L HVCN1 TRIB3 MPST GALT FRAS1 STX3 PRXL2B NTM DGKD INVS TEAD2 ALG13 PHKA1 GCLM ILRUN EFCAB11 ZCCHC10 TMLHE UBB COL13A1 TTLL11 ARHGAP45 SLC50A1 DNMT3B MADD TCHP DMAC2 CDK5RAP3 PPP3CB MGLL ECD EXOG ST3GAL4 CASKIN2 OSCAR ABCC4 TPM3 FAM222B CCT3 ODAD4 SEC14L2 BSCL2 LPXN REPIN1 HMG20A XPNPEP1 MORF4L2 NOP56 MID1IP1 NAPA FDFT1 BCAM E2F6 BCL2L1 ASXL1 NBR1 INO80E SAYSD1 RHEBL1 SLC7A7 KLHDC4 MOK ARL4C PFKFB3 DIABLO FBLN7 ERCC8 MRPS18C DIDO1 ROGDI NAE1 VLDLR BCS1L TPK1 GKAP1 SF1 APLP2 TOR1AIP1 PARP12 SSPN PRMT7 TGIF1 RAB26 TSFM CTIF LIMS1 CRTC1 DMD ATP6V1H IFT43 SLC25A26 SIMC1 WARS1 SMAD3 EMC10 SIAE GALNT11 APBB2 CBS TRPT1 SNX14 PEA15 PDE4D CASK CD99L2 SERPINB1 TMEM218 ADGRG1 BSG TRIM5 SRSF10 SLIT3 BTN3A2 NDUFB8 BCL2 NR1H3 ADAM15 SMOX VRK3 CPM CBY1 SHISA5 ASTE1 ACTN1 EXD3 GLB1L MSH5 ZMAT5 IL18R1 RNF14 CTSA GPI UPRT PDGFA MXD1 ANXA11 SIRT5 DYRK3 NME4 EVI5L INTS2 CDKN2C AJUBA GCFC2 ZNF234 CCHCR1 IGF2 CYB561A3 CUTA ZNF397 TAMM41 RNF170 PRMT5 PUS3 PPP1R7 SHOX2 SLC29A1 MVB12B RPL17 CNOT4 RUNX2 PLPP2 NTAN1 PIGT ULK3 PSAT1 SMARCD3 NOL4L PLEKHA8 NEK11 NEK6 TCOF1 MAP3K13 GPR137 CDIP1 ZNF438 ZNF286A TPM1 ZWINT IFI27L1 AKT1 MPZL1 TAGLN2 MYL12B SAT1 GMIP RGS12 CASP4 WASF1 ATP5PF PIP5K1A ZNF343 NDUFB6 ATG16L1 GPR155 TP53 ISYNA1 UBE2C ZNF761 CCSER2 RNF214 MFF ACVR2A AOC2 TJP2 MRPL10 SMARCA1 ATXN3 NMNAT2 RIMKLB MAPK1 TGM2 AKIP1 PAF1 UBE2A MXRA7 SHMT2 COPS8 SLC24A1 ENC1 PLOD2 MAGED2 ZFAND6 TLDC2 IFTAP STAMBP VPS52 LGALS8 FOXRED1 C15orf40 PFKL IDH3B TRIM41 TCTN3 NR2F2 SUN1 KIF9 ANKFY1 ARHGAP26 SLC35E2B C20orf96 ARFRP1 PTPRB SH3KBP1 BIN1 VAMP1 JMJD6 PACC1 HRAS PDHA1 TMEM106C FADS2 CAMTA1 SMAP1 GINS3 RAD51D APOL1 TMEM91 TPGS2 PDCD4 ZNF74 MDM4 PGAP2 HIBCH AFAP1L1 LOX ZNF133 ZNF226 FLNB BTD AP1G2 ZNF385A DDR1 SMIM19 RHNO1 RAD51B DYNLL1 TRIM35 DEF8 WDR81 MTMR3 LYRM1 RAP2C HYI DHDDS KALRN TRIM65 SRSF3 HMBS ALKBH2 TMED3 EPB41L2 PVR SLC29A3 MPP3 SLX1B PTPRS MTA3 TOP6BL FEZ1 TBC1D7 SNAP23 IQSEC2 SGK1 CPNE1 SRSF1 HIPK1 PKM UCKL1 DMAC2L PDGFB YAE1 STXBP6 VEGFB GSN PEX5 NDST1 THOC5 NDUFC1 RALGDS PCDH1 RPL31 RETREG3 AGAP3 IQCB1 SURF2 CD55 ALG3 CDC25B SMIM7 PPM1B WDR33 PDE6D KANSL3 PARD3 IL17RC NEDD4L SIGIRR NAXD ANKRD10 DLG3 OTUD5 HNRNPF VCF1 MFAP2 TCAF2 EFHC1 UBE2F LETMD1 PAAF1 M6PR CALU GPR176 C6orf136 SQOR BTN3A1 PRMT2 THSD4 SAP30BP ZNF202 SMPD4 ILK FXYD5 COMMD6 SUOX AIG1 ZFP36L1 BCL2L11 VWA8 BCAT2 MAPRE3 TRIP10 ABI2 KICS2 KIF13A ZNF207 MARK2 EXOC7 KCNMA1 USP19 MAPRE2 AKT3 LSR EPB41L1 EEF1AKMT3 TPI1 SMARCA2 TRAK1 CRMP1 RAB18 YIF1B RNF8 ERCC6L2 SEZ6L2 DCAF8 RNF41 STAT5A TFDP2 HCFC1R1 EEF1AKMT2 SESN1 PLTP CLIP3 DKK3 CPEB4 AOPEP CHCHD7 DDIT3 OGFOD3 UMAD1 ARFGAP1 INSR TSC22D4 CA12 MSRB3 CAPG DUSP22 NARF BTF3L4 SMN1 CACNB1 TRMU SIRPB1 SLC25A17 PACSIN2 ZMYM5 SLC66A2 TRAPPC1 TES DDX19B SLC11A2 RPL10 MDK MPP2 VDAC2 ASB13 MIER1 RTKN GALNT14 CIRBP ZNF692 YY1AP1 TMX2 DNMT3A DPYSL3 PARP2 MBD1 LPIN1 UNC119 RRAGB IDH2 SLC10A3 PIN1 MON2 SP6 DNAJC19 CLCN2 FAM120B DNM3 SRGAP2 SNRPC TMEM205 SUGP2 COMMD4 RBM10 TRAF3 FBXL4 ING1 MRPL9 PGAP3 PLD3 RRAD ZNF75A NBPF3 NPLOC4 LRCH4 TMEM170A METTL26 POLDIP3 MRPL33 DTNB STRADA FAM24B ATF7IP MCRS1 ADD1 GRK6 CDCA4 CRIP2 STRA6 TFEB OS9 SMN2 EFNA1 KHDRBS1 TRAF1 CCDC92 PTK2B APEX2 BTN2A1 EXD2 KIRREL3 DCUN1D4 SSBP4 ZMYND8 PPFIA3 C14orf132 PCBP2 CCDC120 DLK2 SLC43A1 DZIP1

Column: media-7.xlsx-KTC1_pLVXvsRBM10_dropout-sgRNA-Gene_ID
Genes (973): USP24 C9orf85 SHBG C14orf119 PFKL CDC73 C11orf86 ZDHHC9 CLTB ITIH4 CES3 CRYZ SLC4A10 HDC IMMP1L CAMK4 COX19 SCFD2 KIFBP LATS2 ATG101 MYO3B TKTL2 RETNLB PRSS56 DACH2 CLOCK NWD2 SLC9A3 ASB3 ABCC3 CDK19 TJP3 GULP1 SH3KBP1 CTF1 CFC1B USP34 EHMT2 MESP2 STX12 FRYL CERS3 LPAR4 AJM1 SNRNP40 EPB41L2 TUBB3 SLC39A4 STX4 LRRC25 ROCK1 DENND4C UXS1 BTG4 FYB2 TRAF7 CYP4F8 TNFRSF6B ZBTB7A PTPRK ADGRE3 PITX2 SCAND1 TMEM25 MARCHF4 SLC6A19 THBS3 KRTAP3-1 SPTBN5 KIF4A VPS37C TRIM63 AMMECR1L CCDC120 NIM1K FIS1 TRADD IFT43 HS3ST4 LRRC30 PROKR2 NF2 RECQL4 AOAH IQCF5 FARP1 FTL N4BP2L1 ARMC9 KRTAP15-1 UBE2M C18orf54 DEK C1orf122 CTNNBL1 PLEC SH3GLB2 CA11 ARAP1 ALB CST5 CCNB2 GOLGA8M UBA7 ANKRD6 SSBP3 KIAA0408 SPATS2L EPHX3 NEIL1 ABHD3 ARID4A BANK1 NCOA5 IL34 NACC2 PUM1 ELL2 SYTL2 FAAP100 HHLA1 IGDCC4 NT5C1B DNTT TMPRSS7 LRRC8D FBXO11 PKD1L2 ARF4 EFNA1 KIAA0513 MRGPRD PPP2R5B PDK2 EFCAB5 P2RX4 EYA2 HTR3C TXLNG CCS VAMP1 CLEC1A WDTC1 PDHB ZNF726 CT47A5 DMBX1 STK4 SELENOV TYW1B PAK2 SETDB2 CD2AP SLC43A1 TBL1XR1 LAYN JOSD2 ARHGEF7 BOC IQSEC1 PRSS3 VDR NKAIN3 EPHA2 CD86 DOCK2 TBPL1 GP9 RAPH1 RFC2 ZNF740 SYCP1 LCMT1 EMSY C19orf81 IL6ST FOXP1 GALR1 TRIP11 C1QTNF3 DPF2 RCC2 PLBD1 SNTG1 HOXD9 DCAF7 CYP2A7 L3HYPDH ZSWIM8 MSS51 TCHP ECHDC2 ZNF101 CTNND2 DNAJC1 EHD4 HSFX1 IFNGR2 ZC3H12B AZGP1 TAS2R14 RIC1 PPP1R8 TNFSF11 CBFA2T3 CXCL11 CPED1 QSOX2 NDFIP1 ATAD3C LAMB3 EFCAB13 DOCK5 RFX8 SLC33A1 BPIFB2 FLII CARM1 NDUFAF5 FOXA2 CASC3 CXorf49 CHD5 PCCA RNF40 SP1 ADAM30 MROH9 SEC63 STK24 RTL6 NR0B1 MBTPS1 BCKDK BCAN TFAP4 NPC1 ADAM33 DCDC2 ST3GAL3 NUDT12 GLDN IFNB1 FOXE3 THRB RNF4 APC MYH9 TMPRSS4 CRTAC1 ZNF274 RGPD6 REPS2 KRTAP16-1 ABTB3 SYVN1 PINK1 PRMT8 GARIN6 NUDT11 CANX TAOK3 VGLL2 TEK ATP1A2 TPSAB1 APOL2 PLSCR5 PSEN1 TAF11 LILRA6 CYS1 KCNK17 TAF5L CDC37 LRRC36 CHAC2 TAOK1 RGS11 MGLL CD99L2 LOX ADRM1 ACTRT3 HPSE2 NKIRAS2 BCL2L1 HNRNPUL1 FBXL6 BSG HHLA2 EIF4G2 LAMA3 PCED1B TYW5 UBAP2L DNAJB11 RXFP4 ZNF143 OR5B17 TMEM151A SCGB3A2 APPBP2 ATP13A3 LRRK1 ADGRG1 DCTN3 MKLN1 RBM10 SLC4A1 CLSTN2 FURIN SMCO1 BRAP C1QTNF9 UBN1 UGT2B4 B3GALT5 CDC42EP1 CREBBP SPRYD7 RBPJ MRPL2 LRRC70 B3GNT5 KRTAP21-1 DNAJC27 ACOT12 KRTAP1-5 BHLHA15 GPR45 HCAR2 CALCOCO1 OSTF1 IQSEC3 DPM2 LFNG RBCK1 HOXA7 VTA1 SAR1A C2 DCUN1D5 GCLC NRROS ZBTB8B TADA1 OTULIN PIGT WDR45 INSM2 DIAPH1 MAP2K7 RNF31 OLFM1 CXXC1 MARCO SNRK NBEA AMOT PROB1 API5 ALDH1L1 ITPKA PDCD10 SOD2 SLC6A1 ZNF579 PPP6R3 CSK PGRMC1 BMPR1B HDAC2 ATP6V1C2 CDK5R2 GANAB MED15 SCFD1 GLT8D1 ATP1A1 WDR82 SEMA4A MCF2L2 USP27X PELO TMED10 EXOSC5 KLF2 FTCD ZNF528 NHSL3 ADGRF4 LENG1 FAM47A TNFSF13B MAP4K4 PIR LARP7 PLIN1 OR52E4 PRRC2C THRAP3 ASB15 PHF6 HOXB2 ELOA TMC3 SAMD9L SERPINA12 CCDC169-SOHLH2 TP53I13 FAM169A CST3 CHST3 ANKRD50 GJA10 CXCL12 SPEN GUCY1A1 LRFN2 ZNF419 GNG12 PPP1R1A QKI EVL MACO1 TMEM114 PTER ST8SIA4 CXCL6 PRKAR2B OR13C3 TRIM41 CRABP2 FSIP1 SCAF4 TTC16 ABHD15 SYN1 PYGO1 POM121L2 FBXL19 SRGAP2 DTHD1 C1orf167 HABP4 FAM217A TEX264 ESR1 KLHL10 TMEM132A C14orf93 FABP9 PLPP1 ZNF497 CACNB1 SDCBP2 RELA CCR1 STRN4 ABCA13 CCDC142 OR56B1 TMEM101 CAB39 RAP2B RD3 IL5 MAPK13 RGP1 ZNF610 CCR2 TM4SF19 DAPL1 FOXO1 COL5A1 SUPT20H CHD2 ZNF816 NEURL1B PIN1 MAPKBP1 CYB5R4 ESX1 CLCN2 MNX1 HSPA13 DIO2 STAU1 KPNA4 ASIC4 ARL10 TPGS1 MYH2 MOS NR1I2 PRAF2 TYW1 NFIA CBX5 CEP131 FUBP3 ACOX1 WWC1 TRIT1 KLK3 ANXA3 ACVR1B TMEM267 CRISP1 DUSP7 DSTN TAF13 HAP1 METTL26 SPOPL ZNF169 PRUNE2 UBE3D RAD17 BICRAL ZNF593 CYC1 WDR91 KRT71 FBXL16 PRM3 SPACA5 IFI35 RNF14 MYLIP LRFN4 JARID2 HHEX PREP LZTS1 OCSTAMP TIMCC APOC2 PLTP NR1H2 TRIM25 CBLN3 METTL25B FMR1NB GCNT4 SAV1 AFF4 MIER3 ALDH3B2 UQCRH CAMLG BRI3BP FOXO3 LMNB2 CYP21A2 CALML4 ZBTB1 COL7A1 COMP PPBP GDF6 ARHGDIA PSCA CYB5A MAP4K5 PRDX3 ZNF257 PPP1R1B FBXO30 COCH SMARCD1 PSAT1 LRP10 CRB3 SUPT7L TSKS CFAP58 CPAP PTPRS SLC5A8 COX7C AKIRIN2 KRT8 SERPINE3 S100A16 MLLT10 SATB2 IL26 VWC2L CTSE MED25 ALPG GOLGA2 DLK1 NMNAT1 FUBP1 ZNF35 ALOX15B F9 PON3 HMX3 ZNF3 ADARB1 GMCL1 CLIP3 HEATR5A GRID2 MTMR2 OR14I1 ASGR1 PSME4 MON2 CTPS2 ASIC3 MTSS1 RARRES2 UBE2Q1 FHDC1 RER1 FBXL20 SEL1L GABRA5 OR52L1 KIRREL1 HASPIN LRRC8C CBLN2 SMPDL3B TTLL10 SIRPB1 OR56A1 CAPN5 HTT MAGED2 GRK2 EXOC4 ZNF583 GYPB RLIM XYLT1 TM2D2 RIPK1 CLCN7 THAP4 TFRC SFTPB SYPL1 TSPAN3 PHTF2 CYP51A1 NUB1 GLYAT SMARCC2 ZNF77 UFD1 LENG8 SOX14 IFIT1B SPATA21 CPSF1 TUT4 ZNF395 FKBP3 KRTAP10-5 BCCIP CCNE2 ARID4B SPRR1A EP300 HK3 HDDC3 ZNFX1 MED24 ARHGEF40 C5 RBM33 ATP5MC3 PRM2 PXN USH1G LENEP FOXP4 ST18 TPM1 FAM193A HNRNPH3 PHF8 GEMIN5 RIT1 ESRRG SETD1B NUDT10 ZNF704 ZC3H4 NUDT13 XAGE3 ZUP1 CLRN2 LPP DPYSL2 STAT5A RRAS2 ENPP4 CCDC7 OR56A4 ORAI3 ZDHHC22 GLMN C22orf42 TYRO3 TMEM184A REM2 TMEM81 HAMP RFPL2 TIMP1 GSG1 HAX1 NALCN NFKBIL1 ZMAT4 PNCK TBC1D3L KLB RNF223 RPS6KB2 GRIA3 AMD1 TTLL7 GBA1 KCNF1 FBXO38 RAPGEF1 YES1 REG3A PCDHB8 CALR SLC17A8 SYNJ2 CAPZB NAGK UNCX COBL PKNOX1 EML6 PTRH1 SMARCAD1 CRCT1 DUSP4 GMDS PDZD4 MCUB CXorf51B SND1 SLC17A1 ACTB SELPLG ZDHHC5 STAT2 TAP1 OSBPL5 IRF7 AGO3 MCL1 RIMS4 RTP4 DYNLT1 INSIG1 ERICH6 CEP192 LYG1 MGAM ING2 S1PR3 TRIM51 RPH3A CEBPA SLC36A1 KLHL32 KLHDC1 PADI1 CGGBP1 NEFH MCCC1 CSGALNACT1 WWC3 CD22 NOXRED1 ZFP2 ADPRHL1 DDX39B MORN4 ABHD14A NRCAM WASL TMEM212 CHAC1 INSL4 CDH9 KLF17 CYP19A1 GUCA1C ZFP36L1 MRAP2 CSNK1G1 PDE3B TMEM95 TMEM37 OR2T34 TMEM89 WAC ALKAL2 AUP1 NOTUM ABHD10 HSBP1 TSNAX NAAA CCDC198 SCAP IL7R ARRDC3 RYR3 EREG MAFF GABPB1 DERL2 OTC FAM229A TADA2B LGALS3 USP9X TFG MICAL2 ATG9A GABRE OASL FER1L6 CTTN BTBD19 FBXL22 SPATA13 AAAS DMRTC2 PNMA8A MAP3K9 DHX34 ATM TMED2 RAB6A CEP295NL NFKB2 ZNF362 IFNA6 MMP12 CTNND1 HOXC6 PSD OTOG CDH19 PIM1 HM13 VCF2 RNF111 DET1 DEPDC7 FZR1 LRRC2 CLCNKB OXNAD1 TXNDC2 IRF2BP2 C3 TM2D1 GOLGA6L2 TPD52L2 PPP1R3E KLRF2 PABPN1 CXorf51A NRP1 SIK2 TMEM225 OR4A5 MAP9 FRMD6 SLC25A13 KIF5B BIN3 FRK OCEL1 MUC4 ADH1C LGALS7B KRT4 PPFIA1 RBFOX3 FAM76A KCNJ8 PRR14L CYP1B1 DNAJC22 MATN1 TMEM14A ROCK2 SOS1 SCD MED16 TTLL3 CYB5D1 RNF215 LRRFIP1 FFAR2 UBE2G2 HPS3 ZNF560 AHR FOXI1 TSPAN10 KLHL29 DACT1 TRMT2A PPP1R15B TOX4 USP17L22 INVS DNAJC5G PEA15 TTC24 FHL1 ELAVL1 AGRP ANAPC7 GPSM2 TBK1 APOBEC3B RAB3IP HNRNPA1L2 BRD1 SNX12 TFEC C1orf174 AIP ENPP3 TTC21A STXBP5 SMAGP USP14 ANKS3 GJC1 ITGB1 CREB3L2 TNNI1 CLBA1 IQCF6 BLTP1 PLN PLA2G15 TEX35 TM4SF18 ZNF485 SPOP TMPPE ZNF268 RBM5 BICRA IRAG1 BCL6B SYNE1 TAF3 RREB1
